Paper: PMC4726337 (part 2 of 6)
Source: Rummagene, which extracts columns of genes from supplementary tables. Genes are given as human symbols even where the study used another organism, and not in the table's order.

Column: srep19705-s6.xls-down_M_IFN-γ_LPS__vs_M_--Unnamed_6
Caption: Supplementary Table S6
Genes (2232): SNUPN, ADCY3, GMNC, TMEM147, TPD52, STK32A, ZNF177, IMPDH1, MAFK, ERGIC3, CES1, NT5E, ADH1C, DPAGT1, SEPTIN8, RGS20, ADSL, MECOM, PPIL6, OLFM1, ACAA2, SOS2, GPI, GAREM1, CLGN, HHAT, NDUFAF2, FNBP1L, PPARG, CMTM3, UAP1, JRKL, PPM1M, ROCK1, IGFALS, NRG1, KRTAP5-2, PGD, LRRTM1, RPL27A, DGKI, RPS16, LAT, AIFM1, GPT2, ST14, GLRX5, FUCA1, RPS26, GNL3L, RPAP1, ARRB2, CRACDL, RNF224, TEX26, CRHBP, BCL2, CYP2D6, TTLL12, MPC1, FOXH1, APOC1, STX2, NARS2, KEL, DPEP2, OR52K1, EPB41L5, SUCLA2, NIPA2, RAB26, DENND2B, SPPL2C, TNPO1, OR1S2, MBD3L1, TCTN3, DNASE2, NAXE, ZFP36L1, PMP22, MITF, COPRS, SHANK1, CNIH2, MEN1, CLEC10A, SUN1, CEMIP, NDUFB9, TUSC3, GALM, FBXL13, CHD3, ARHGAP9, CIAO1, TIMM8A, ZNF263, PVRIG, GPR183, LIAT1, OAZ3, IL19, ABCC4, ANK1, ZNF418, ANKH, CT47A10, PSMF1, LAMTOR1, PHF1, ST6GALNAC4, RBM38, SLC39A9, CFAP410, CLEC11A, INSM1, FXYD3, COL6A1, OVOL1, MRPS17, PPP3CA, NCOR2, RAPGEF3, CREB3L4, NDUFV1, NDUFB10, ZNF610, PTPDC1, PPT2, GPS2, PDE4D, BANF2, STAT6, AKAP19, LTV1, MAP1A, PPM1E, DOK2, BARX2, TOM1L2, OSTN, ZXDC, PAPSS1, MFSD12, RBPJ, CRHR1, CALCA, PRKACB, ARHGAP6, ZNF713, MED20, CNNM3, IQCF1, GAL3ST2, ENOSF1, OR2V1, PACS2, CNRIP1, SVIP, ZNF581, SPEG, CCNE1, CD93, OR2B3, CFAP96, C16orf95, ARHGEF25, IGF2, ASB2, SMOC1, RDH13, CDK10, HAUS8, MMP19, COX16, SMIM13, AADAC, SIRPG, NPRL3, OR5M8, NMB, GCSH, PSG8, OR5P3, CCND3, SHISA8, ADPRHL1, FN1, B3GNT4, LYPLA1, MIB2, GUCA2A, DEXI, TRAPPC2L, ITGA10, AUP1, HSD3B1, FBXW4, GRM6, MMP8, SMOC2, EIF3B, PRADC1, VANGL2, PTPN21, AP1S1, SLC7A10, URB2, PPP2R5A, SLC6A13, CLN6, CENPV, PLEKHG4B, ZNF623, MRPL34, ITM2C, SRPX, C12orf71, CUTA, MOSPD1, HSH2D, SNTG1, PAK3, DCBLD2, CA2, KCTD1, NME1, ZNF804A, P2RY11, NANOS3, B9D1, SCAMP5, CLN8, MMP1, ZYX, ADAMTS15, TMC4, ABCB6, EDN2, TSPO, LRRFIP1, IBTK, MRPL15, DGKG, TOLLIP, OR11H2, ADORA2B, H4C6, ZFYVE27, STUB1, CEACAM1, ACYP1, ARPC3, GPR101, FBXO38, POLDIP2, IMMP1L, C1orf115, EMP2, KRTCAP2, CIRBP, MINDY1, CD37, ANXA9, ARHGEF3, MTUS1, HNF4A, CEP85L, PMEPA1, HES6, TCOF1, SMOX, KCTD7, MYADM, SULT1C4, EPPK1, FGD4, CDC42BPG, ASB13, DIP2A, ZFP57, PAOX, CLEC7A, PCSK6, SNX31, CCL24, CASQ1, ARL17A, CEPT1, SUMF1, RNF139, SLC13A3, ITGAM, CDX2, DHRS3, TCP1, ADGRG2, BCL7A, PHACTR1, CAMK1, SERPINH1, FAM170A, MSX1, CHID1, DSTN, DUOX2, SERINC5, PRSS56, GCLC, ANKRD37, SLC16A3, TACSTD2, USP46, ANO7, GBE1, MYB, UQCR11, RPS18, RACK1, PCLAF, SSX3, PLA2R1, SLC19A1, SPC24, GDF15, C15orf61, REG1A, ACAT2, ELOVL5, CATSPER4, MRPS24, YIF1B, MTARC2, RTN3, BTBD6, SLC28A3, IL27RA, KLK5, NRF1, ACTG1, EIF3F, L3MBTL1, ZNF335, ADAM8, DPCD, MYF6, NFE2, EPX, MMP12, RALGPS1, HADH, OXER1, S100A6, B4GALT2, PPP1R14B, CRYAB, CHST15, CD1E, CERS2, RGS3, TCEA3, SLC16A5, CD22, DRAM2, SLCO2B1, RETREG1, SEH1L, GIMAP6, TNFRSF21, INKA2, ADHFE1, SLC35D3, KLHL41, CADPS, MRS2, SEC22C, LARP1B, GRIA2, PEBP4, RPL10A, MS4A4A, PKM, ACKR1, NLRX1, STMN1, OR1L4, SEZ6, DIP2C, KRTAP9-8, CTAG1A, IL11RA, EIF4EBP1, PIF1, DPM3, SLC25A27, CSAD, MAP2K1, SPG21, SLC6A8, DHRS11, NLRC4, EFNB2, ARHGEF16, NDUFS8, AGAP5, ADARB1, TSPO2, UNG, VPREB1, MTOR, CYTL1, SYNGR1, CREBZF, TCF25, LPCAT2, PF4V1, NDUFAF6, PCM1, GABRA6, TNFRSF10C, GFUS, NOVA2, CEACAM8, GUCA2B, CCNI, TBC1D24, ALG9, EDC4, FOS, HBG2, NLRC5, ANKRD31, DCXR, MICOS10, PHLDA1, GPR34, HSD17B8, IL1R2, TLR5, FDX2, CYFIP1, PLP2, LSM12, CXXC5, LDLRAP1, CAPN2, POU2AF1, MYBL1, MYT1L, PRSS16, GPX3, BCL2L10, KLHL18, SIRT7, OR3A3, SCN4B, ELOA2, SUMO2, RPL13, KIF24, UCHL3, POLE2, SLC25A11, ILF3, LRRC61, ACKR5, RETREG3, RAB11A, THRSP, TM7SF3, UCP3, SERBP1, WDHD1, GAA, LGALSL, GFOD1, C1QL4, LARGE2, TIMP3, MRPS11, CEP68, COQ10A, NDUFB2, PTK2, C5orf24, ENTHD1, LARGE1, RABL6, LAPTM4A, PLIN5, OGG1, LTB4R, UNC13B, ZNHIT1, TMA7, ADGRG6, PBX4, ABHD11, CFL1, UQCRHL, PRR18, RFNG, OSGIN1, TSEN2, RAP1GDS1, DNHD1, ENOX1, SCAMP2, MEGF11, CRIPTO, KLK12, PALLD, TRPC5, MAOB, TBC1D16, ZNF461, SKA1, TMEM218, TTC8, GFM2, HACD1, STUM, TBCD, ZNF577, C5orf58, ZNF404, SHOX2, CYP51A1, ADAM9, TCF24, ACSF2, ATP5MJ, IRF6, EBF4, SLC37A2, ARG2, CALCOCO1, AHDC1, GIGYF2, SPPL3, EPHX1, FOXE3, NTF3, CYB5R1, AGAP9, DAB2IP, VARS2, COMMD10, TTC39B, ISLR2, NECTIN1, UBE2C, MTMR10, ZBTB39, GSTM2, PGM1, PHGDH, UCN3, RNF32, GNG12, CARNS1, YAP1, GALNT1, ACOT11, DGKD, B3GNT8, CDA, DNAI7, HYAL2, CYSLTR1, IQCK, PSG7, MAF, TMT1B, NOP10, MKNK2, SLC12A6, PODNL1, PDE4DIP, TOB1, CAPN12, LINGO1, STRA6, KCNF1, SLC11A1, GAST, CCDC57, ATP1B4, TST, KAT6B, SIGMAR1, BEST3, DISP2, NXT2, SLC20A1, FCGRT, GPNMB, MRC1, FAM120AOS, HYI, SULT1A1, ITIH1, CR1, MICOS13, GALNT9, TCTN2, PTGFRN, ABCC3, HSD3B7, ADD2, NR0B2, ATOSA, TP53I13, SNTA1, CATSPERD, PIGX, GET1, TCIRG1, CBS, EIF4G2, WDR11, PPP1CA, SLC25A3, GALNT12, HPCAL4, PKP4, BDKRB1, SPRY2, OR5J2, MATK, BEX3, FAHD2A, TIMM10, BCAN, ABCC1, KCNA5, EEPD1, KRT8, MAPK13, SLC46A2, KCNK7, SHISA5, CTNNAL1, GAS6, CLIC6, NDUFA13, RRM2, MCC, CRLS1, GPX6, HSD17B4, HADHB, ATPSCKMT, MBOAT7, SYT7, LRFN5, NFATC3, GPRC5D, IFNA1, METTL26, VPS53, GRK6, C1QTNF9, USP4, SHARPIN, TAFA3, SARAF, TNFRSF6B, SLC39A13, ATP6AP2, MTR, GNAT3, SNRNP25, RMDN2, IMPDH2, NEK6, HOMER2, TIMCC, CBX8, MIB1, AQP1, BCAR1, EDA, TNFSF8, GPR32, LIX1, PINK1, TM6SF1, ATP5MG, SOX5, C2orf80, ADAM15, TRAP1, PSMA1, JAKMIP2, TWIST1, CLCA2, IMPA2, GAGE2A, PYGL, EGLN3, ABCB5, CREB5, DAZAP2, MMD, ATXN2L, DTHD1, OCSTAMP, ACCSL, PPIP5K2, SLC39A12, IP6K2, BCL7C, ANGPT1, EMC9, STRN4, ADRB2, NADSYN1, CTSD, NDUFB8, ADORA3, ZC3H14, HCST, PTGES3L, PCOLCE2, TMEM170B, NME4, GPD1L, SLC7A8, MOV10L1, INPP5F, CD1C, FABP3, QDPR, SLC25A26, TMEM71, ATP6V0B, RHOF, MCOLN3, KCTD19, CHRNA2, OR2V2, IFNLR1, PCSK2, RPUSD2, TMEM70, CNGA3, HS2ST1, OR4P4, TTC7A, XXYLT1, PCSK5, PCDH11X, ITGB1, LACC1, E2F4, GP1BA, UBLCP1, SLC66A1, FCMR, COQ8B, RTEL1, ASIP, CDC42, PDE9A, FABP2, STIP1, LCP1, ADK, CFHR5, PLCL1, MND1, UTS2, RPL17, IGSF11, COLGALT1, ZDHHC16, GLRX3, LMLN, RBP7, DAGLA, INSYN2B, DCST1, SUSD1, FEZ2, CD300LB, IQCE, GSPT2, TSPAN12, FAU, SHB, MAP3K3, SRPK2, AMPD1, PDK4, SLC28A1, NUDT9, PDIA6, PTPN23, RAI14, DOC2B, PMPCA, CHIA, LSP1, PEMT, LAS1L, CYP27A1, KIFC3, MAPKAP1, B4GALNT2, PRL, FAM3A, GSTA2, TMPRSS2, C12orf56, HOXA7, TEX35, TDRD9, SEPHS1, MYBPH, DMRT1, SPP1, ALDOA, SLC46A1, TAC4, SPA17, HOXA2, COMT, APRT, PLB1, STK39, RPLP0, DYRK2, SPACA5B, NDUFA5, TBC1D2, CRYL1, FOXP2, ADGRG4, MRPL39, AVPI1, IFT22, PDCD4, MYH2, TNFRSF11A, PDLIM4, TP53TG5, CNNM1, TACR2, CALHM2, RNF125, ZMYND8, LGALS4, EDNRB, SKIDA1, ANO5, OPLAH, SDCBP, CXCL14, POLR2I, TGFBR2, DCN, FAM216B, PYCARD, CTTN, CSNK1E, AOC2, SYT8, LEPROT, GNA11, GSG1, CEP85, FER1L6, SERPINE1, DDR1, FOXR1, GRIK5, B3GALT1, SEPTIN10, LONRF3, AMT, SLAMF6, RORC, SMN2, ARHGAP22, TM7SF2, MORC4, VGLL2, SQLE, TMEM254, FAM187B, TSLIG3A, KIAA0930, MRPL55, SORD, BBS5, PDGFB, GPAA1, C5orf47, FRG1, EXOSC2, IL17RD, IRS2, MAST4, MAP1LC3C, PHYHD1, KRTAP10-1, RASSF1, MPV17L, ANXA2, HS3ST2, USP39, A4GALT, PHACTR3, LRRC24, CAPN10, TM9SF3, TXLNB, ATP8B4, PIGG, ABI2, RHOJ, PHC2, MDH1, KCTD13, SELENOF, SLC29A1, DUOXA2, PDE8B, EFR3A, SMPD1, OR2A14, HINT2, SLC22A3, FNDC10, TMEM115, KCNK13, UBXN11, GLIPR1, HTT, AKAP1, GDF7, ERCC1, TTC3, TMEFF1, AMDHD1, MFAP4, ZSCAN31, CD200, SLC5A3, LY86, KIR3DL3, MS4A6A, CHRNA9, TSPAN17, RACGAP1, SDC2, TYMS, REPS2, TRPV2, RNASE6, MRPL4, DCSTAMP, AHNAK, CHML, C5AR1, FXN, SLC30A5, HOXA1, GRAP2, ZNF547, RER1, CSNK2B, NRP1, VEGFB, NRIP3, RAP1GAP, PLTP, SLC60A1, BRD8, EPAS1, SURF1, TMEM221, KRTAP5-3, GSN, PRG4, ZFYVE28, PLEKHA4, CDC42EP3, MIPEP, SMS, QTRT1, OPN3, TMEM134, A4GNT, CBY1, PGM2, CPXM2, PHF10, HAGHL, SPNS1, AKR1C3, PA2G4, CRABP2, TMEM91, PRKCB, BAX, DENND10, SP9, VCF2, GM2A, ATP5F1B, CORO2A, SSX2IP, IL22RA2, DCTN1, NUTM2G, SPATA7, PDLIM2, GSTM1, FABP5, ACTN1, RBP1, KDELR1, RBPMS2, TESC, MYG1, IL17RA, VAX2, UBE3D, LDOC1, NAA16, ME1, MORN1, CCNY, ABCG2, RSAD1, SLC29A3, CYB5R3, DRAP1, OGFOD3, ZNF408, FAM24B, EHBP1, CD163L1, PLEKHM1, OR4Q3, CPA6, MDFIC, ETV2, IFT27, CFC1B, BCAP31, PLEKHA2, TLCD3B, AQP3, ZNF219, TSPAN13, HEATR3, SLC30A8, WSCD2, MACROH2A1, RPS6KL1, CEP70, DNAAF11, REEP5, ST3GAL6, PDE1C, GIT2, CD14, CCDC88A, MAFF, ZNF430, INF2, EIF3J, FOXO3, IER5L, SLC33A2, ALDH5A1, APOC4, SPON2, MRPL21, BIRC6, C11orf68, MPC2, SOX6, LGR6, RPS8, FBXO15, WLS, DUSP14, MAZ, BOLA3, ZNF331, PDE6G, DNAJB2, CATSPER1, AHCY, ZFHX3, COL18A1, SLC26A11, ZNF850, CENPA, PROM1, SLC22A5, SCAMP1, CD244, DENND4B, HSPA5, WNT5A, ROBO3, TMEM117, APCDD1, PNLIPRP2, MAN2A2, SULT1B1, ACAD10, EYA2, ZG16B, FBP1, KCNAB1, MCM3AP, SEC61B, COL13A1, PTPRM, IFNL2, PDXK, MRPL11, LRRC3C, SIVA1, LRP8, CFI, RAP2A, TPX2, WFDC11, TMEM14B, SLC38A7, KCNA2, ENG, S100Z, CPSF6, TGFBI, DOCK3, TAS2R20, MRPS2, SCP2, RANBP1, LDLRAD4, PIK3R5, BAIAP2, TTLL11, ADAMTSL5, FAM13C, SNURF, SLC25A29, TMEM250, OPRM1, POLD1, ARMC10, SERPINA5, LY6K, TRUB2, SLC51A, MRPL35, FADS1, CERS1, FGF17, WDR93, LY6G6C, EMP1, PPP1R14D, SPINK6, SDHC, PROB1, FABP1, PLP1, SEMG1, WDPCP, ERMP1, PACSIN2, FCF1, VEZF1, HSD17B10, FBXL6, DIDO1, CSH2, PPBP, EVL, OR4K15, CACNA1C, AEN, SIPA1L2, PHKA1, AP3D1, SHOX, ITGA3, INIP, TUBB2A, PEX19, RPS4X, CDT1, MSN, ZNF416, CD52, DSG2, ELOVL6, CDKN2B, PHGR1, CYBRD1, FLT1, SLC40A1, C11orf96, RBFOX2, MTHFSD, CS, AGAP1, ADGB, IPO4, CLPSL2, CCNB1, MACC1, LYRM2, SLC9B1, MEF2A, ACE, FXYD5, POP7, COMMD9, DNPH1, CDCP2, SYT3, EPS8, LAPTM4B, BRICD5, CSF1R, SPRY4, PAPPA, IFNGR1, RNASE1, TBX18, TBXAS1, ZNF77, HPGD, OR52W1, RADX, CCNB2, SLC26A3, SPARC, CRB2, PLEKHN1, CNIH3, MMP28, CD99, TTC9, PRSS23, SPANXN4, MYPN, EGR2, NUDC, ASL, ROBO1, GMDS, FYN, FHOD1, EXTL1, CANX, DYNLT2B, TSPAN15, HEATR5B, DENND1C, ATP2A1, EMCN, RANGRF, CNGB1, RPS17, ATP6V0A1, POLR1C, FBLN5, IQCH, LYSET, PDCD11, CALM2, OLFML3, IL1R1, SPATA18, ATP6V1D, SCARA3, PAMR1, MBNL3, IMMP2L, POTEM, FAM110C, PPL, THRA, KPLCE, RRP12, NRK, NDUFS7, TYROBP, MAPK15, UFSP2, SLC26A7, C14orf180, PGAP2, SOWAHA, POLR3H, MGST3, PHB1, TSTD1, CAPNS1, WDR77, GPSM1, TNFRSF10D, SAC3D1, TMEM53, TRIB1, PCARE, TAAR9, MRPL43, PPP4R4, BACE1, HMGCR, LMNA, ABCC5, RASA1, DUSP2, MSL3, SLC25A13, TTBK2, MARF1, SEC14L3, TADA2B, RGCC, WDR43, ZNF749, CDH23, YBX1, C1orf56, EBAG9, ARF5, FANCL, TH, ANKRD24, KRT36, AXL, SNX5, MAPK8IP3, EGFL8, KCTD15, GNAS, SEPTIN9, SMTNL2, MBD1, PRDX6, DTNA, PMFBP1, ASPH, ART1, CCNL2, AIMP2, GCN1, TNNT3, SLC35C1, CMC2, RPL37A, RASSF6, MSMO1, ALDH3A2, ISYNA1, VKORC1, DNM3, TMEM185A, FAM156B, ATP5PF, HAUS7, LDB2, OXT, CD81, MAPK9, NR1I2, ANKRD28, KCTD3, SLC41A3, CDK2AP1, PLS3, LMO2, TNN, ABCD3, NKX2-5, RAD51C, PCDHGA3, ZNF573, METTL17, RRBP1, SACK1A, MECR, CBX2, RTN1, DHRS9, WWC3, CYLC2, FAM89B, CDC25B, SPATA12, ZNF512B, MAP2K6, DMPK, ZNF764, OR8A1, CALR, POLR2L, POMZP3, TMEM42, SLC1A4, FGFR1, HPS4, CLDN8, IL13, APLP2, LPAR2, SHC3, CD34, CACNA1D, GPX4, HRAS, HES4, ATPAF1, SLC9D1, RFC5, RGS18, C11orf24, TMTC4, METAP1D, TUBA1A, NUBPL, CMBL, THAP12, RREB1, PKD1, POLR2F, TMEM45B, SLC39A14, ERICH4, DCLK2, KAT2A, ZNF496, HMG20B, PKNOX2, PEX7, RITA1, KLLN, OLFML2B, AP2S1, TMEM43, HYAL1, FBXO25, TEPSIN, VKORC1L1, MS4A6E, TXNRD1, SLC4A7, BTBD3, TRPV5, ZFP64, SDC1, VASH1, SREK1IP1, BRCC3, MSR1, SUCLG1, COTL1, MAPK7, NHP2, HRH1, HNRNPH1, CAMKK1, AGR2, ALG8, TTC12, GNA14, POLD2, RNF130, GLYCTK, NMRK2, S100A4, APBB2, LPL, MEPE, VWA1, ABCA2, ESPN, ITPRIPL2, EPHA8, PPIP5K1, MYC, CENPK, SPIRE1, SLIRP, LAPTM5, KCNJ1, COL19A1, ANAPC7, TMOD1, RBFA, CSGALNACT1, SNU13, NDUFB5, PLA2G6, ATP1B2, CMTM8, TIMM21, FAM110A, FOXRED2, MRO, PPP1R7, UBTD1, PIERCE1, HTRA1, DGAT2, PSD4, RASSF7, RCBTB2, CLDN3, ALOXE3, FAM81A, CFAP47, USP30, UPK3BL1, COQ9, NPL, ZFYVE9, MAP4K2, PRDM2, KLF8, FHL3, TENT4B, RHOB, DHRS1, AGPAT2, XPO7, TREM2, MCM10, GBX1, FARP1, ABCC12, VWF, PTPRN, ATP6V0C, CMC4, CCDC83, NCEH1, MACROD1, SNX25, PCID2, KRT72, ISX, NIBAN2, EFEMP2, PPT1, LRWD1, NOG, RNF141, DDAH2, SLCO1A2, SETD3, FN3KRP, GTF3A, ACER2, S100A16, PCCA, SLC24A2, DNASE2B, MTDH, PHF19, HTR5A, TPD52L1, LRRC19, BMERB1, BZW1, CAP1, CEACAM7, TSHZ1, SPACA9, PTK7, CIPC, RGS7, PEPD, ARL6IP1, ABCB4, PLD3, FKBP2, KCNJ11, VTI1B, CTDSPL, MIF4GD, CXorf49, VSIR, NPNT, NSD2, NCS1, PHETA1, DMKN, ALX4, TOMM40, SLC9A7, ATP5MC1, TMEM47, ING4, SLC1A5, AFAP1L2, ATP5PD, TUBGCP2, IL17RC, ZNF395, PSMD13, NOX5, CENPW, FAIM, PGR, CGB2, RET, DUS1L, ACY1, AVPR1A, RAB42, APOC2, SNX2, VPS13D, FOXO1, THRB, UQCRC2, SYDE2, CCDC146, OR6C68, SH3BP2, MRPL12, CSMD3, CARD9, SLC35E4, CHCHD6, ID4, SCMH1, NUMB, AVPR2, CLDN14, DYNC1I1, ANKS6, HAPLN1, GATM, SPINK1, ACO2, PLEKHJ1, ACSBG1, MMP27, MAP4K4, EVA1C, KLHL2, EBNA1BP2, RAB40AL, FLNA, CDK20, PDE3B, TSPAN4, TMED10, FHL1, TLX2, NKX3-1, GPC3, CERK, PLBD1, HILPDA, FPR3, RPL14, SANBR, NCAPG, MAMDC2, NR0B1, CTF1, KCNAB2, VNN1, RAB6B, LSM14B, C10orf62, ZDHHC3, SLC25A5, OVCH2, FOXO4, DIO1, PHLDA3, EIF3L, FGD5, CPVL, NDUFAB1, ACTN2, GABBR2, TEX2, TCF12, EXO5, VEPH1, FNDC9, FOLR2, BCL11A, CTSF, HAND2, FRMD4B, FAH, ZNF385B, GSTM3, OSCP1, C2CD4C, C14orf132, ALDH4A1, GALNTL5, RHBDF1, TFF3, STK36, NQO1, CD9, SMYD3, RBM24, SPNS2, TIMP2, ACP5, MCFD2, ACOT2, PEAK3, GALK1, DNAJC12, NDUFS1, PDLIM7, AFMID, ARPC1B, WIPI2, AP2A2, C14orf119, TM4SF19, PPP2R3A, BSG, SLC2A5, NDUFA1, HERC2, CD177, SPI1, ATP5F1E, PLCB2, IFNA13, DHCR24, TXNDC5, CDAN1, HFE, CD4, KITLG, FBXO44, MAP2, SLC12A3, MYO1C, AJM1, DSTYK, PAQR5, VMP1, CACNA1G, CRTAC1, CGB1, EEF1B2, LPAR6, BRD9, SLC25A43, TRRAP, LRPAP1, MICAL1, DENND11, TMPPE, CALML4, TRIM42, KIF22, TMEM39B, GOLGA7B, STEAP1, PDE2A, PPP1R3G, DDIT4L, RHEX, GIT1, ANKS3, PPDPF, GPATCH2L, RPL8, BCO2, JMJD7-PLA2G4B, TMEM163, COX7C, SLC39A2, LYPD1, OCM2, RASAL1, TMEM14A, MAOA, CKLF, HRCT1, NCAM1, P2RX2, SLCO4C1, MYADML2, KRTAP10-12, TERT, HNF1B, MYL6, ADIPOR1, KHNYN, KCNQ5, RPL19, TSPAN10, DALRD3, ATAD3A, A2ML1, TMEM164, FADS2, F8A1, PTPN12, FGFBP1, GABBR1, IL4, CD180, RIPOR1, CRISP2, PPIA, CA4, SORBS2, CLEC5A, ENO2, MARCHF4, CLCF1, CLEC19A, MERTK, TM9SF1, C1orf174, TMEM256, TNFSF14, KLHL32, PPOX, NADK2, SPSB1, PTPN3, XYLB, TSPAN5, RPL26, LDHA, SLC8B1, RASL11B, TGFBR1, LDB3, MOGAT1, PLXNA3, ADRA2B, ADAMTS2, TLCD1, SUOX, SSBP3, SOX15, CHRNA3, BIN1, ERICH5, PGBD1, VLDLR, ARAP1, ITGA4, FTSJ1, LTBP1, OTUB2, CABIN1, UBE2QL1, COQ6, TPM2, SH2D5, NRARP, HES3, ANTKMT, PHF8, REX1BD, NTNG1, MOGS, DNAAF4, ESYT3, MICU3, NUDT4, SEMA3B, LYPD8, PDGFC, MAMSTR, MRPL41, FLNB, DHX34, TIAM2, DHCR7, PDHA1, MCF2, ALDH18A1, CMTM7, ATXN7L3B, H2AC4, OSTC, KAZN, CIZ1, JRK, PRSS21, FLT3, HOATZ, ANKRD16, RNF128, DNAH12, IFT122, CYP39A1, OST4, MAG, ZSWIM4, TNFRSF25, ZNF714, ETV4, DHRS4L2, MYL11, ZNF680, TMEM107, SYK, FGF8, MT4, ATP6V0D2, KCNMB3, MEMO1, RANBP2, NLRP12, RTN2, ENTR1, CLEC4A, NOVA1, CCDC169, CMTM1, TASL, ZNF467, GPC2, SLC39A3, DNAAF5, MXI1, ASTN2, PCDH20, ADTRP, NMUR2, GALC, CD55, SMIM20, PPP1R14C, SPIN4, SRPX2, CST3, ABCA9, CEACAM20, KRTAP4-6, KRT19, HASPIN, IVD, NBPF1, GTF2IRD2B, COLEC12, WEE1, TMPRSS7, PPA2, MOSPD3, BCKDK, RIOX1, PLEKHB1, OR51M1, MLPH, RAB6D, DUSP23, MTRES1, HGF, SLC49A3, ARHGAP29, FOLR3, TCL1A, FAM20C, RTN4, GNB1L, DUSP8, ZG16, CARS2, PPAN, CIAO3, GPR27, B4GALT7, ZMAT4, BRCA1, TNS2, LIPA, LSM4, EPB41L1, HOMER3, MEF2C, SORCS3, KCNN3, SFRP4, GRPR, PIP5K1C, RASGRP4, PTGR1, SMG7, TMEM40, IPO5, RHOC, LTA4H, CD164, COG2, HADHA, NYNRIN, HSF5, HR, CAT, SPINK4, RPS6KA1, CD36, NIT1, SRPRB, ESRP2, HDAC5, PIGT, UBXN8, MAP3K9, SLC4A8, BLVRB, TRIM2, CDIPT, IVNS1ABP, THBS3, ID1, FAM133B, MYOZ1, FABP4, ITGB1BP1, NCAPH2, ERG, USP36, TRIM8, ENPP7, CAMK2B, FKBP1A, WIPF3, MKS1, RAC2, MARK4, MAP7D3, GGA3, SLC51B, UQCC3, ECM2, TCERG1, HPGDS, HEPHL1, HTR3B, PRRT2, DLX3, CAPS, PPCS, GARIN3, ASB9, MMP9, MARCHF2, CASR, PARD6A, INSIG1, GTPBP6, AQP7, PLK1, AMFR, M1AP, ISCA1, ANXA11, FGF16, TFPI, PEG10, FITM1, CAPN15, GNRHR, DYRK1B, KIAA0319, OPN5, STOX1, GPHN, SEC14L2, ZFP28, OR1D2, PTGR3, MEI1, MGAT4B, CSF1, FUS, ACADVL, SELENBP1, RAP2B, JARID2, ATXN10, FHOD3, PABPC4, DAPL1, GPR82, DDC, MOB3C, ITPRIP, HBB, NUDT22, PDHB, SLAMF9, ATP5ME, METRN, TIMM13, CD109, IGSF9, SYT6, ZNF470, PLA2G5, UCHL1, PSAT1, AGBL5, PRNP, ECE2, KCNC4, PTGS1, PAM16, C1orf50, AHSG, OR4K13, KIF9, STARD13, DUSP6, DNAH6, GALT, SELENOP, RIMS3, SIX6, ATRAID, SLC18B1, ZBTB9, TMC6, UBASH3B, CCDC34, CHAT, INPP5A, KALRN, FOXP4, NEIL2, COL6A2, HMGA2, RNF14, RPTOR, AMOT, SMC2, RESP18, ZNF473, KRTAP19-8, FAM204A, FAM13A, ST13, DRAXIN, SYBU, RPN2, TSC2, TUSC2, S100A11, P2RY2, PCDHB7, GLTPD2, SCAI, KNG1, ITM2B, GAMT, HIGD2A, GNGT2, CCR2, KLHL8, PITPNM1, WDR35, H2BC1, ELSPBP1, HDDC3, NDUFA3, GAL, APBB1IP, PCBP2, GPAT2, XPR1, CYP3A43, SLC27A2, KIAA1217, MAL2, GLRA1, ELOB, C1orf198, PITPNC1, RPS6KA2, BRAT1, EXOSC5, CHST3, SEZ6L, SLC38A6, GNAI1, TBC1D5, ABL2, SRM, SYT1, TTYH3, UVSSA, VWA5A, GREM1, MAP3K4, TMEM8B, RPL39, DEPTOR, OR6F1, ATP2A3, EVI5L, NPAS1, MKNK1, AFAP1L1, TMEM64, BCAT1, ARRB1, SLC46A3, ST6GALNAC6, DIPK1A, E2F5, JAML, PTDSS2, CD300E

Column: srep19705-s6.xls-up_M_IL-4__vs_M_--Unnamed_6
Caption: Supplementary Table S6
Genes (1021): RAPH1, DLC1, RHCE, HIPK2, POLR3D, A1CF, FGFR2, FST, KCNG1, RAB6D, RAMP1, OTOA, PCDHA1, FIBIN, SUCNR1, MADD, TTC31, CDK20, ANKMY1, GPR15LG, ARL4C, IL22RA2, GPR173, H2AC19, KRTAP13-3, EGR1, ERI1, C6orf136, C1orf198, PXYLP1, PCSK5, CUZD1, CST11, FBXO6, CCDC39, FHL5, TMEM125, RBM11, COX8C, CR1L, CD47, PAM, GALNT18, KIAA0040, TNFAIP6, SOX3, MACC1, AP2M1, N4BP3, RNF19B, XAF1, TACR2, SPAG6, TUT1, PAOX, ADCK1, NME5, FAM227B, FNDC5, GBP1, TMEM191B, AQP9, CAPZA3, KLLN, BRINP3, TEX26, ZC3H12A, SPATA2L, DMD, IFNG, PRSS38, LAMB3, MINDY1, GPX8, ERAS, QSOX1, ABCC9, VDAC2, KLHL10, TRIM55, UGP2, ALAS2, CRYGS, P2RX6, BRD4, KIF2C, DEFB128, TMEM174, CD80, APOBEC3H, CCDC186, BATF3, PPIP5K1, ZNF142, ZSWIM2, SPATA9, UNC45B, SPATA31E1, FGF8, FMO1, MYOCD, RANBP3L, TMEM190, EQTN, GPR6, GABRD, PLA2G10, CERCAM, CXCL17, TMEM71, HSD11B1, ECT2L, DENND1A, MEFV, DSG2, F11, PBOV1, MAP2, SCARF1, ZBTB8B, KCNJ6, DERL3, TNNI1, HSPA4L, CD1E, RSPH4A, MARK2, TMEM132B, UBE2U, TACSTD2, JCHAIN, RABL2B, TTC39A, RAB30, PNLIPRP2, TNS2, OR6C76, CCL23, HMGA2, CFAP70, CAMKK2, PTGS1, MMP3, ZNF705G, CD69, LCN15, PCDH7, INHBA, SNORC, GCM2, CHI3L2, INSRR, GNB4, SGCE, BATF, GAREM2, SCIMP, NFIL3, CHDH, DDR1, IFNE, SCARB1, HMSD, NXPE4, LRRTM2, NOX1, CARD9, DDX43, SERPINB4, CSAG3, CGB5, MBOAT4, REG1B, APOLD1, SMOX, ADCY6, THRSP, KLK3, IFNGR2, CYSLTR1, OR51G2, RHOBTB2, CST7, ATP7B, CDK5R2, SCG5, PURG, ALOX15B, CCDC88B, PHGR1, SYT16, AJUBA, FAM110B, SUGCT, CYP24A1, FLT3LG, SLC35G3, OGN, DGKZ, KCNK16, CLEC19A, PSG6, WNT8B, ALOX15, PCDHGC5, BCL7A, HOXD11, ANGPT2, VCAN, PLAAT3, RDM1, PGC, RFPL1, DNMT3L, DPP4, MYO18A, CCL5, RPL10, GBP4, GML, RGS20, FHIP1A, FBXO27, TRAF1, NUB1, CNGA1, LIME1, CD44, THSD1, COG6, CSKMT, OPRM1, FAR2, RNF112, UNC5C, OR7D4, FAM81B, UGT2B17, HOXA2, MS4A6E, MINAR2, IDO1, BMP6, OR11H2, ST8SIA6, SLC25A18, LMNTD1, TUT4, GYG2, BCL2L11, SCUBE2, KLF13, SPO11, AMIGO2, TMEM225, TOX2, PLAAT4, SFI1, CNTNAP5, TMPRSS15, CCL26, CYP2A6, AK7, DYTN, MLNR, AIM2, MS4A10, GPR33, KRTAP10-7, NGLY1, SPINT2, PLCG1, SH3TC2, XIRP2, FN1, SNCB, GABRG2, NDOR1, DPP6, SLA, TMCO2, FBXW10B, NFASC, FCER1A, SRSF12, HCAR2, PODXL, PPP1R16B, AKAIN1, CCL22, LILRB1, RHCG, BGLAP, TAF5L, PALLD, CCL8, C2orf80, ADAMTS20, ACP7, ATAT1, OR51V1, GUCA2A, RIT2, APCDD1L, CTNS, MID2, DNHD1, PKN1, MRPS25, GPR139, CCIN, L3MBTL3, STOX1, GNAO1, ISG20, NLRP7, TP63, PRAMEF13, GARIN1B, C17orf58, ALDH8A1, OR8B2, CAV1, MAGEE2, C19orf73, GH1, SIGLEC10, RREB1, PRKG2, RNF183, ZGRF1, LILRA1, SIGLEC6, DHRS11, ASB14, RASSF6, AKAP5, CCDC74A, MEIG1, MAL, MC1R, QPRT, IRF1, NUTM2G, PNLIPRP1, EPHX4, GLI1, SRI, P4HA2, IL17RB, NDUFV3, RGL3, FARP2, EDARADD, MEIS2, CAMTA2, MAP1B, QPCT, HOXC13, FCRLA, SPNS3, LBX1, PSMB9, LAMP2, COLQ, OR5H15, FFAR3, LMAN2L, NPHS1, MMP7, KRT33B, NTF4, OR56A4, KIF21A, VIT, TPH1, CHCHD7, BIRC7, GLT8D2, PPIE, PLA2G1B, CALD1, GCNT3, ANXA8L1, NME1, NKX6-3, SRL, NUTM1, CLDN3, OR1C1, LIPC, C16orf82, SPRR2B, TMEM26, SLC16A14, NOPCHAP1, PPIL2, FBLN2, CRIP1, GGT5, GLDC, AMPD2, FLRT3, CES3, GSTM4, C5orf47, CLEC1A, ATP2B2, UNKL, CYP27B1, GXYLT2, CACNA1C, C22orf15, TMEM52, TMEM273, FCAR, MORC1, C1S, CYP4F8, DGKB, TNFRSF8, C17orf78, S100A2, SSX2, TCEA3, MCMDC2, GALNT8, JAML, APOL3, TPTE, LYRM1, LRRIQ4, RAG1, OR5D16, IQSEC3, NEGR1, GRM8, RNASE9, IRAG1, OR52L1, MAN1C1, IL25, CAMK2A, ABCG2, LIAS, ASAH2, BTN3A3, EPN2, HLA-DQB1, PRAC1, KRT10, PKIB, AADAT, SLC26A6, EPOP, FRRS1L, SLC50A1, SLC26A1, EDA2R, MAP3K15, MCF2, CCDC80, BZW1, MAF, BHMT2, FAM131A, TBX4, CDCA7, PGCKA1, MPO, ANKRD20A1, CCL14, ADRB1, MRGPRX2, FREM1, DHRS7C, CPNE7, SOD2, TTC39B, CCDC85B, RARG, KIF27, OR2G6, SP7, CD200R1, PCDH15, CAPN3, MLLT6, CACNA1G, GBP2, MYBL1, FGF2, NDP, IL7R, SYNPO2, CFB, GPR35, HOMER2, ANPEP, TLE1, NOVA1, JPH3, LAG3, LGALS4, AADACL4, RNF213, TGFB1I1, ADCY2, LRRC30, ADD2, PPRC1, CLC, GLI4, KIRREL2, BTNL8, KCNE5, C1RL, LCN2, CISH, CNGA3, MMP12, H1-5, LDB2, AGFG2, GDPD2, WDR88, C19orf47, OR5B3, SERPINB9, DNAJB13, CAMK2D, ODAPH, PABPC1L2A, ZCCHC3, TNFSF10, CACNB1, IL2RB, SIRPB1, TJP2, CXCL11, PDE6G, MFSD6L, NKX2-5, FOXQ1, TMEM270, ASPDH, CXCL10, DNAH10, SFTPC, C6orf118, FGF10, KLK9, NEK5, OR6K6, ACOXL, CLEC10A, KCNJ10, FSCB, PDE5A, MUC7, H2BW2, USF1, NRARP, ANKRD22, MAOB, VCX2, OBSL1, GPR141, TPSG1, CD86, TPD52, ZNF774, CMTM1, HOATZ, SERPINB13, SST, CRACR2A, INMT, CFH, IFI27, LRP1B, MAOA, FZD2, NLGN4Y, RHOH, GCSAML, AFF2, IL1RN, CCDC7, CLEC2A, BAG5, RBFOX2, LILRB5, CDH20, SKOR2, ARID4A, CYP7A1, ATP13A4, PTGER2, NEK1, DSG4, DPP10, PKD2, ARRDC4, IRF4, CPLX3, APOL4, PPP1R9A, VSIG2, SLFN12L, VWC2L, CELA3B, LRTM2, IFNLR1, DIPK1C, GCG, ACOD1, SEMA6D, CDKN1C, STAG3, UBQLNL, BDNF, XKR3, HAPLN1, MECOM, ENPP2, IFITM5, ADGRG3, OR4A15, APOL1, CHST9, CCL20, STKLD1, DEFB124, FAM3D, CTNNAL1, NAA11, MDH1B, SYT17, GLRA1, IFI44L, PPP1R42, ACTN3, INSL5, KLHDC8A, FGF7, ACP3, JSRP1, FAS, NTN1, GDF6, ATP2C2, EVX1, OR4C15, SUOX, OGDHL, CD3E, PCDHB7, TGFA, TFPI2, CMPK2, ANK3, EPSTI1, ANKS1B, KLK7, SLC6A4, TFR2, DNAJB5, FOXC2, FAM47A, GCNT4, GRXCR2, CLEC4A, SCNN1B, GADD45A, ADAMTSL1, ACOT7, CD40, MCOLN2, AADACL2, ACSL6, TBX3, ICAM5, FCGR2B, CCDC62, TPH2, OR1D5, SLC38A3, TIAM2, NTM, SNAI3, ABCC2, FIGLA, NNMT, CHRDL2, MRC1, SOCS1, TENT5B, GCH1, KRT74, CCL4, ADAMTS13, FXYD3, CH25H, UBN2, GPRC5D, RBFOX3, CALHM6, KLRC4, WDR5B, CALML3, MYH11, FGFR1, CSN3, PRR4, REC114, KRT39, MMP10, NOP16, MT1E, FGL1, NFATC2, SNX30, SKIL, CDIP1, OR52B2, CDKN1A, G0S2, LIG3, ACTBL2, PPP1R14A, FEZ1, PODNL1, NPPA, H2BC13, UBE2V1, CX3CR1, IL32, OR51L1, MS4A3, RGR, REG1A, SCN8A, HNF1B, TEX14, PAGE2, SLC28A2, ALDH1A2, CD200, GUCA1A, FABP1, EZH2, PLAAT2, RASL10A, PLEKHG5, PTCHD4, ACAN, ANKEF1, F13A1, TMPRSS3, ZNF275, CCL17, CASTOR2, C1orf185, PLA2G2D, ARHGAP33, ADORA3, C20orf144, TMEM25, ITGB3, ESS2, ACSM2A, HHIP, ADAMTSL4, SVIL, MMP25, RTN4R, CT45A3, MAGEB1, PTPRH, FAM131C, ANO7, SPANXB1, ADAM11, PLA2G5, YPEL3, NEK2, MS4A5, CFAP57, ACTL7B, MUC1, NCR2, WNT1, MYB, TRIB2, VARS2, RPS6, CBLN2, CIMAP1D, SLIT2, AKAP12, MS4A2, TSHR, COL1A1, ETV1, OR2T6, FOXD3, DDX54, RUNX1T1, UBD, PHEX, NPM3, C10orf95, CXCL9, PRLHR, MAP2K6, ZFP69, SLC22A2, DDIT3, CCL19, SERPINA9, AQP5, ZNF629, LAMP3, CLDN17, ZRSR2, CD3D, EHF, ATXN2L, NCF1, ETV3, ZFAT, EPO, EMCN, SIM2, RSAD2, TEX38, EPS8L3, ARMC12, BPIFA2, BHLHE40, AUTS2, LHFPL6, CLEC12B, ADGRD1, S100B, SCN3A, ELOA2, SLAMF1, GCNT7, DLG2, MUC15, SLC9A2, PROM1, AGR3, TMEM245, TEF, HCAR3, ZNF33B, SLC6A9, GBP5, DCUN1D3, NRIP2, GAS6, UCN, NMUR2, LRFN5, PARP8, CCL18, FCGR2A, AGR2, CPAMD8, HRCT1, OBSCN, AMOT, GALNT12, YIF1B, LIPJ, CNKSR1, OPCML, H2BC18, FOXC1, CT45A1, F3, PDE9A, PSD3, ANO6, CCL13, PHF2, TBX10, ANK1, SULF2, CD7, DMP1, CD8A, MGAT3, KAT6B, KDM5D, EMB, TMEM200A, FAM167B, CD274, TRAF3IP3, PRKN, HLA-F, MROH9, TMEM184A, CD8B, TNNI2, CTSC, SSX7, GFRA2, SGPL1, CCDC3, NEDD4, MGAT5B, TAS2R42, PAX3, OR10A4, PNKD, MUC12, PTPN21, BMP1, MYH6, OR8S1, GSDMA, CDH13, PROK2, KIF2A, ELMOD1, GLOD5, GDF10, ADGRG2, CEACAM1, ANGPT1, DSCAM, DNASE1L3, MAP7D2, RIMS2, DCHS2, ZNF688, SLC39A12, REP15, DACH1, LRRD1, KCNK17, SPATA31C1, MAB21L1, WTIP, NFATC4, BCL2L14, SLC2A12, TMEM45B, VAMP5, CEBPE, MT1H, RSPH9, LY75, CR1, EPB41L3, MYH3, RRAS2, GLIS1, MRPL52, SPIRE2, ADPRH, TUBA3C, ZNF669, TMIGD1, CHRM3, FGL2, SYPL1, IFITM1, CTRB1, LRGUK, DMAC2L, CD38, CKB, SCML4, NAV3, CXCL13, GASK1A, KIAA1217, PLA2G2A, TUSC3, RPRM, CD209, PARD3, ARL13A, HYKK, MYCN, ZNF611, CAMP, RAB33A, RIMS4, PABPN1L, ZG16, PPP4R1, LTBP3, EBI3, H3C2, MMP1, LMTK3, CECR2, NRSN2, TNFRSF4, MDC1, SPAG17, DYSF, BMERB1, STAC, SPPL2C, STAMBPL1, LCE3D, PTPN5, SP4, CUX1, NELL2, NR0B2, RNF17, CCL15
